Gene lists read by software from the paper's tables and supplementary files (Rummagene). Names were converted to human gene symbols, whatever the organism studied; row order is not kept.

Genes (12): RHOA, HRAS, RAC1, FDFT1, LMNA, RAP1B, GGPS1, CDC42, HMGCR, MVK, KRAS, STK11
Column: v319.xml-Table_1-Protein

Paper: PMC10330608
